Paper: PMC12553170
Gene lists read by software from the paper's tables and supplementary files (Rummagene). Names were converted to human gene symbols, whatever the organism studied; row order is not kept.

Column: 40364_2025_Article_849.nxml-Table_2-Categories
Genes (12): AARS1, AARS2, ACSS2, HDAC1, HDAC3, KAT2A, KAT7, KAT8, SIRT1, SIRT2, SIRT3, TRIM33

Column: 40364_2025_Article_849.nxml-Table_4-Protein
Genes (11): ACSS2, DPF2, KAT2A, KAT5, KAT7, KAT8, LDHA, LDHB, SMARCA4, SUCLG2, TRIM33
